Paper: PMC8521035
Gene lists read by software from the paper's tables and supplementary files (Rummagene). Names were converted to human gene symbols, whatever the organism studied; row order is not kept.

Column: Table_1.xls-Differentially_expressed_mRNA-Unnamed_2
Caption: to the NL group, respectively. Data associated with this figure can be found in **Supplemental Table 1**  Click here for additional data file
Genes (1565): ABCA8 ABCA9 ABCB9 ABCC3 ABCC4 ABCD2 ABCE1 ABHD5 ABLIM2 ACACB ACBD4 ACE2 ACER2 ACKR1 ACKR2 ACKR4 ACOT1 ACOX2 ACSF2 ACSL1 ACSL4 ACSL5 ACSM5 ADAM11 ADAM28 ADAM33 ADAM8 ADAMTS14 ADAMTS19 ADAMTS6 ADAMTS8 ADAMTS9 ADAMTSL3 ADGRB2 ADGRE2 ADGRG1 ADGRG3 ADGRG6 ADH1B ADHFE1 ADM ADORA3 ADRA1A ADRA1B ADRA2B ADRA2C ADRB2 AEBP1 AEN AFAP1L2 AFF3 AGPAT5 AGT AGTR1 AGTRAP AHNAK AHNAK2 AHSA1 AIMP2 AJAP1 AKR1C2 AKR1C3 AKT3 ALDH1A1 ALDH1A3 ALG2 ALG8 ALKBH2 ALOX15B ALOX5 ALOX5AP ALPK2 AMD1 AMIGO1 AMPD3 AMPH AMT AMY2B ANGPT1 ANGPT2 ANGPTL4 ANK2 ANK3 ANKLE2 ANKRD33B ANKS1B ANO4 ANPEP AP3B2 APBA2 APCDD1L APLNR APOBR APOL2 APOO APRT AQP3 AQP9 AREG ARHGAP6 ARHGEF19 ARHGEF28 ARHGEF37 ARL17B ARL4D ARMH4 ARPC1B ARPC3 ARRDC3 ARRDC4 ARVCF ASB2 ASRGL1 ATAD3A ATAD3C ATP1A1 ATP1A2 ATP1B1 ATP1B3 ATP2B4 ATP6V0B ATP6V1B2 ATP6V1G1 ATRNL1 AVPR2 B3GNT5 B4GALNT1 B4GALT1 B4GALT3 B4GALT5 BASP1 BATF BATF3 BCAS1 BCL10 BCL2A1 BCL3 BCL6 BCO2 BDKRB1 BEND3 BEST1 BHLHE40 BICC1 BIVM-ERCC5 BMP8B BOLA2-SMG1P6 BOLA2B BRIX1 BST1 BTBD3 BTN3A1 BTN3A2 BTN3A3 BTNL9 BYSL BZW1 C11orf91 C11orf96 C11orf98 C14orf132 C16orf86 C19orf38 C1QBP C1QTNF1 C1QTNF2 C1orf162 C22orf23 C5AR1 CACNA1G CACNG4 CACYBP CALCRL CALR CAMK1D CAMK2G CAPN15 CAPN6 CARD9 CARHSP1 CARMIL1 CASP4 CASQ2 CASZ1 CAVIN3 CCDC136 CCDC141 CCDC188 CCDC3 CCDC47 CCDC6 CCDC71L CCDC86 CCDC88C CCL11 CCL13 CCL16 CCL2 CCL21 CCL23 CCN1 CCN4 CCND1 CCR1 CCR2 CCR5 CCRL2 CCT2 CCT3 CCT5 CCT6A CCT8 CD109 CD163 CD177 CD1D CD200R1 CD22 CD226 CD300C CD300E CD320 CD34 CD48 CD53 CD55 CD59 CD82 CD93 CDC42SE1 CDC7 CDCP1 CDH26 CDH3 CDK6 CDON CEACAM1 CEBPB CEBPD CEBPZ CEMIP2 CEP126 CES4A CFAP298-TCP10L CHI3L1 CHST11 CHST15 CHST2 CHSY1 CIAO2B CIDEC CIMAP3 CISD2 CISH CLCF1 CLDN11 CLEC4E CLEC4F CLEC5A CLEC7A CLIC3 CLIC5 CLIP3 CLU CMBL CMYA5 CNDP2 CNN1 CNR1 CNTN3 COA7 COBLL1 COL18A1 COL24A1 COL27A1 COL4A1 COL4A5 COL4A6 COLQ COMP CORO1A CORO2A CORO6 COX16 COX7A2 COXFA4 CPAMD8 CPM CRABP2 CREB3L1 CRISPLD2 CRYGN CRYZL2P-SEC16B CSF3R CSMD2 CSNK2A3 CSRNP1 CSRNP3 CSRP2 CSTA CTF1 CTHRC1 CTSB CTSH CTSL CTXN1 CX3CL1 CX3CR1 CXADR CXCL1 CXCL12 CXCL16 CXCL8 CYB5R5 CYP1B1 CYP51A1 CYSLTR1 CYTIP DAAM1 DAB1 DAD1 DBP DCAF13 DCBLD1 DCLK1 DCTPP1 DCXR DDX21 DDX39A DENND5B DGAT2L6 DHCR24 DHCR7 DHODH DHRS13 DHRS3 DHX37 DIMT1 DIO2 DIO3 DKC1 DMPK DMTN DNAAF2 DNAJA1 DNAJA4 DNAJB11 DNAJB5 DNAJB9 DNAJC12 DNAJC15 DNAJC2 DNAJC25 DNM1 DORIP1 DPH2 DPM2 DPP6 DRAM1 DSE DUS3L DUSP1 DUSP10 DUSP23 DUSP4 DYNC1I1 E2F5 EBF2 EBF3 EBNA1BP2 ECE1 ECHDC2 ECHDC3 ECM2 ECSCR EDEM1 EDNRA EDNRB EEF1AKMT4 EEF1B2 EEF1E1 EEF2KMT EFEMP1 EFNA1 EFNA5 EID3 EIF2S2 EIF3I EIF4A1 EIF4A3 EIF5A ELK1 ELL2 ELOC ELOVL1 EMG1 EMID1 EMILIN3 ENC1 ENO1 ENO4 ENPP2 EPAS1 EPB41L3 EPHA4 EPHB2 EPHB3 EPHB6 EPHX2 EPO EPOP EPPK1 ERN1 ESR2 ETS2 EVA1A EXOC3L2 EXOSC2 EXOSC5 EXOSC8 EXTL1 EYA4 F11R F2RL3 FADS1 FADS3 FAM107A FAM117A FAM124A FAM124B FAM13C FAM174B FAM199X FAM20A FAM20C FAM216A FAM89A FARSA FAXC FAXDC2 FBN2 FBP1 FBXL22 FCAR FCER1G FCGR1A FCGR2A FCGR3A FCN1 FERMT3 FGF1 FGF7 FGF9 FGFR2 FGFRL1 FGR FHL2 FICD FIGN FILIP1 FJX1 FKBP4 FLRT3 FLT1 FLT4 FMN1 FMNL1 FNDC4 FNDC5 FOLR2 FOSL1 FOSL2 FOXL2 FOXL2NB FOXP2 FOXS1 FPGT-TNNI3K FPR1 FPR2 FREM1 FST FSTL3 FTCD FTSJ1 FURIN FXYD1 FXYD5 FXYD6 FXYD6-FXYD2 FZD3 GAB1 GADD45A GADD45B GALE GALNT14 GALNT16 GALNT17 GALNT6 GATA5 GATA6 GBP4 GCA GCNT1 GCOM1 GFPT2 GGCT GGT5 GJA1 GJA5 GJC1 GK GLA GLB1L2 GLB1L3 GLI3 GLIS1 GLIS3 GLRX GLUL GMFG GMNN GMPPB GNA15 GNAO1 GNL2 GNL3 GNPNAT1 GOLGA8H GOLGA8Q GOLGA8R GPAT3 GPC4 GPC5 GPIHBP1 GPR157 GPR161 GPR176 GPR20 GPR37 GPR4 GPR65 GPR84 GPRC5A GPRIN1 GPRIN3 GPSM2 GPX3 GRAMD1B GRAP GREB1L GREM1 GRK4 GRP GRPEL1 GRWD1 GSTM2 GSTM3 GSTO1 GTF2H2 GTF2IRD1 GTF3C6 GTPBP4 GUCY1A2 GVQW3 GYG2 H3-3B HAT1 HAVCR2 HBEGF HCFC1R1 HCK HCLS1 HDAC2 HDAC9 HELB HEPH HERPUD1 HIF1A HIF3A HILPDA HIVEP2 HK2 HK3 HLF HMBS HMGA1 HMGN1 HMOX1 HNRNPAB HNRNPF HOMER1 HOPX HOXA4 HOXC4 HOXC6 HP HPD HPGDS HPRT1 HPSE HRH1 HRH2 HS2ST1 HS3ST3A1 HS3ST3B1 HS6ST1 HSD11B1 HSD17B7 HSP90AA1 HSP90AB1 HSP90B1 HSPA5 HSPA6 HSPA8 HSPA9 HSPB6 HSPD1 HSPE1 HSPH1 HYAL2 HYOU1 ICAM2 ID1 ID2 ID3 IER3 IER5L IFI16 IFI30 IFIT2 IFITM2 IFITM3 IFNGR1 IFNGR2 IFRD2 IGFBP4 IGFL2 IGSF21 IGSF9B IHO1 IKBIP IL10 IL13RA1 IL15 IL15RA IL17RA IL17RD IL18BP IL18R1 IL1B IL1R1 IL24 IL33R IL34 IL4R IL7R ILF2 IMPDH2 INHBA INHBB INKA1 IPO4 IQCN IQSEC3 IRX3 ISM2 ISOC1 ITGA4 ITGAX ITK ITPA ITPKC ITPR1 ITPRIP JAK3 JAKMIP3 JAM2 JCAD JPH1 JPH2 JPT1 JUNB KBTBD11 KBTBD3 KCND1 KCND2 KCNE1 KCNE3 KCNG2 KCNH2 KCNJ15 KCNJ5 KCNK3 KCNQ3 KGD4 KIAA0040 KIF21B KLF12 KLHDC9 KLHL4 KRI1 KRT13 KRT18 KRT34 KRT8 KY KYNU LAGE3 LAMA1 LAMTOR5 LAPTM4B LAPTM5 LAT LAT2 LCN10 LCN6 LCP1 LDB3 LDHA LDLR LDLRAD3 LEF1 LGI4 LIF LILRA1 LILRA5 LILRA6 LILRB1 LILRB2 LIMK2 LINGO2 LIPG LITAF LMAN1 LMCD1 LMNB2 LMO3 LMO4 LMOD1 LNX1 LOC102723382 LOC102724250 LOC105375112 LOC105379417 LONRF3 LOXL4 LPAR1 LPCAT3 LRG1 LRP2BP LRP8 LRRC2 LRRC32 LRRC4 LRRC59 LTC4S LXN LYNX1-SLURP2 LYPD5 LYPD6 LYPLA2 LYRM9 LYZ LZTS1 MAD2L2 MAFB MAFF MAGI2 MAGOH MAK16 MAMDC2 MAMLD1 MANF MAP1A MAP1B MAP1LC3C MAP2K6 MAP3K5 MAP7 MAPK13 MARCKSL1 MARS2 MAT2A MBNL3 MCEMP1 MCL1 MCM6 MCTP2 MCUB MDFI ME1 MEDAG MEFV MEOX1 MEOX2 MERTK METRNL METTL1 METTL24 MEX3A MFSD1 MFSD12 MFSD2A MICAL3 MID1IP1 MIDN MINDY2 MLKL MMD MMP12 MMP17 MMP23B MMP28 MMRN1 MN1 MOB3B MORN5 MPDU1 MPHOSPH6 MPP2 MPPED2 MPV17L2 MPZL2 MROH8 MRPL12 MRPL17 MRPL27 MRPL3 MRPL32 MRPL36 MRPL52 MRPS12 MRPS2 MRTO4 MS4A4E MSC MSI1 MSMO1 MSR1 MSX2 MT1E MT1F MT1X MT2A MTFP1 MTHFD1L MTHFD2 MTHFS MXD1 MXRA5 MYBBP1A MYBL1 MYC MYDGF MYH11 MYL9 MYLK3 MYO1G MYOM1 MYORG MYRF MYRIP MYZAP NAA20 NABP1 NACA NACAD NALCN NAMPT NANOS1 NANS NAP1L3 NBL1 NCAM1 NCKAP5 NCLN NCR3LG1 NDUFS2 NEBL NECAB1 NETO2 NFIA NFIB NFIL3 NFKBIZ NHP2 NIBAN1 NIBAN2 NICN1 NID2 NIFK NIP7 NIPA2 NKRF NLE1 NLRC4 NME1 NME2 NNMT NOAZFP NOB1 NOCT NOD1 NOD2 NOL6 NOLC1 NOP10 NOP16 NOP2 NOP56 NOP58 NOS3 NPC1 NPIPA1 NPM1 NPM3 NPTX2 NR2C2AP NR3C2 NRXN2 NRXN3 NT5DC3 NTF3 NTMT1 NTN1 NUDT15 NUP35 NUP88 NXPH3 NXT1 OLFML1 OLFML3 OPN3 ORMDL2 OSBPL5 OSCAR OSM OSMR OSTC OTULINL P2RX5 P2RY1 P2RY2 PABIR3 PABPC4L PAFAH1B3 PAICS PAK1IP1 PALMD PAM16 PAPPA PARM1 PBXIP1 PC PCBP3 PCDH17 PCDH7 PCDHAC1 PDE1C PDE4B PDE6B PDE8B PDGFC PDIA3 PDIA4 PDIA6 PDLIM3 PDPN PDXP PDZD4 PDZRN3 PDZRN4 PEMT PER3 PEX7 PFKFB4 PGAM5 PGBD5 PGD PGK1 PGM5 PGS1 PHACTR2 PHC2 PHEX PHLDA2 PHLDB2 PHYHIP PIEZO2 PIGW PILRA PIM1 PIM3 PINX1 PIPOX PISD PITPNC1 PITPNM1 PITPNM2 PITPNM3 PLA1A PLA2G2A PLA2G4C PLA2G5 PLA2G7 PLAAT5 PLAU PLAUR PLCL1 PLEKHA6 PLEKHG1 PLEKHG5 PLEKHH2 PLIN3 PLIN4 PLK3 PLOD2 PLPP5 PLXDC1 PLXNB3 PLXNC1 PNCK PNMA2 PNMA3 PNMA8A PNMA8B PNO1 PNP POGLUT2 POLR1B POLR1C POLR1G POLR1H POMGNT2 POMP POU2F2 PPA1 PPAN PPAT PPIA PPIB PPIF PPIL1 PPM1K PPME1 PPP1R12B PPP1R21 PPP1R3C PPP2R2C PPP2R3A PPRC1 PRAM1 PRDM1 PRDX1 PRELID1 PRIMA1 PRKCB PRKG1 PRMT1 PRMT5 PROK1 PROX1 PRPS1 PRRX2 PRSS12 PRXL2A PSD4 PSMA2 PSMB3 PSMD8 PSME2 PSMG1 PTAFR PTBP1 PTCH2 PTGER2 PTGER3 PTGES PTGES3L-AARSD1 PTGFR PTGIR PTGS1 PTHLH PTMA PTPN22 PTPN7 PTPRE PTPRU PTRH1 PTRH2 PTS PTX3 PUM3 PURG PUS1 PUS3 PUS7 PYCR3 PYGB PYGM PYROXD2 QPRT QSOX2 RAB20 RAB27A RAB3IP RAB5IF RAB6B RAB7B RAB9B RABGGTB RAC2 RAD51B RAN RANBP1 RAP2C RAPGEF3 RARRES1 RASA4 RASD1 RASGEF1A RASL10B RASL11A RASSF2 RBFOX3 RBM24 RBMS1 RBPMS2 RBX1 RCAN2 RCC1 RCL1 RDH10 RDH11 REEP1 RELN RELT REP15 RERG RFLNB RGCC RGS1 RGS11 RGS16 RGS6 RHOB RHOQ RIMS4 RIN1 RIPOR3 RNASE2 RND3 RNF112 RNF125 RNF24 ROR1 RPF2 RPGR RPL17 RPL19 RPL21 RPL22L1 RPL23 RPL23A RPL24 RPL26 RPL35 RPL36A-HNRNPH2 RPL39 RPL6 RPL7 RPLP0 RPN1 RPP40 RPRM RPS13 RPS17 RPS19 RPS2 RPS6 RPS6KA1 RPS6KA5 RPS7 RPSA RRAS RRP12 RRP9 RRS1 RSPO3 RTN2 RUNX1 RUNX2 RUVBL1 RYR1 RYR3 S100A12 S100A3 S100A8 S100A9 S1PR1 SACK1G SALL1 SAMD11 SAMD5 SAMSN1 SAP25 SASH3 SAT1 SBNO2 SCCPDH SCN4B SCN7A SCN9A SCUBE2 SDC1 SDC4 SDF2L1 SEC11C SEC14L2 SEC23B SEC31B SEC61A1 SEC61B SEC61G SEH1L SELENOF SELENOH SELENOP SELENOS SELL SEMA3A SEMA3F SEMA3G SEMA4B SEMA5B SEMA6B SEPTIN4 SERPINA1 SERPINA3 SERPINB1 SERPINB8 SERPINE1 SERPINE2 SERPINH1 SERTAD1 SERTAD4 SERTM2 SF3B5 SFRP2 SFT2D1 SGCA SGK1 SH2B2 SH2D2A SH3TC1 SHC1 SHISA6 SHMT2 SHROOM2 SIGLEC10 SIGLEC12 SIGLEC5 SIGLEC7 SIGLEC9 SIPA1L2 SLA SLAMF8 SLC10A6 SLC11A1 SLC16A14 SLC16A3 SLC16A6 SLC16A9 SLC17A9 SLC19A1 SLC19A2 SLC1A1 SLC1A3 SLC20A1 SLC22A15 SLC22A3 SLC22A4 SLC24A3 SLC25A19 SLC25A22 SLC25A23 SLC25A25 SLC25A45 SLC2A1 SLC2A12 SLC2A5 SLC35B1 SLC35F2 SLC35F4 SLC35F6 SLC38A5 SLC39A1 SLC39A14 SLC39A6 SLC39A8 SLC43A3 SLC4A5 SLC50A1 SLC52A2 SLC52A3 SLC5A6 SLC6A1 SLC6A16 SLC7A1 SLC7A4 SLC7A5 SLC8A2 SLCO2A1 SLCO4A1 SLFN12L SLIRP SLIT2 SMAGP SMIM3 SMOX SMPDL3A SNAI1 SNAPC1 SNED1 SNRPA1 SNRPB SNRPB2 SNRPD1 SNRPD2 SNRPE SNRPF SNRPG SNTB1 SNX10 SOCS2 SOCS3 SOD2 SORBS1 SORD SOX4 SOX7 SPCS2 SPCS3 SPHK1 SPOCD1 SPRED3 SPTBN4 SPTBN5 SPTSSA SQLE SRGAP3 SRGN SRPRB SRPX2 SRSF2 SRSF7 SS18L2 SST ST3GAL1 ST6GALNAC3 ST6GALNAC4 ST8SIA4 STARD13 STARD4 STARD9 STAT3 STEAP1 STEAP2 STEAP4 STIP1 STMN3 STOM STON1-GTF2A1L STUM STX11 STXBP2 STXBP5L SULF1 SULT1B1 SURF4 SUSD6 SV2A SV2B SVIL SYN1 SYNGR2 SYNM SYPL2 SYT15 SYTL2 TAB3 TACR1 TACR2 TACSTD2 TAF1D TAFA5 TAGLN2 TARBP2 TBC1D2 TBX18 TBX19 TCAF2 TCF23 TCIM TCP1 TEAD4 TENT5B TES TFAP2C TFPI2 TFRC TGFA TGFBR3L TGIF1 TGM2 THAP8 THBD THBS1 THBS2 THBS4 THEMIS2 TIFA TIGD2 TIMM17A TIMM8A TIMP1 TIPARP TLNRD1 TLR2 TLR3 TLR7 TM2D2 TMBIM1 TMED9 TMEM100 TMEM101 TMEM126A TMEM132A TMEM147 TMEM154 TMEM158 TMEM208 TMEM232 TMEM38B TMEM45A TMEM70 TMEM97 TMIGD3 TMOD1 TMOD2 TMT1A TNFRSF10A TNFRSF10D TNFRSF11B TNFRSF25 TNFRSF6B TNFSF8 TNMD TNS1 TOGARAM2 TOMM34 TOMM40 TOMM5 TOR4A TPI1 TPM3 TPPP TPSAB1 TPSB2 TPSD1 TPST1 TRA2B TREM1 TREM2 TRIB1 TRIB3 TRIM17 TRIM45 TRIM46 TRIM9 TRMT10C TRMT6 TRMT9B TRPM3 TSPAN13 TSPAN15 TSPAN18 TSPAN2 TSPAN32 TTLL12 TTLL3 TTLL7 TUBA8 TUBB2B TUBB3 TUBG2 TUFT1 TWIST2 TWNK TXN TXNDC12 TYMP UAP1 UBA7 UBASH3B UCHL1 UCK2 UGCG UGDH UNC5A UNC5B UPP1 URB2 UST UTP11 UTP18 UTP20 VAMP8 VAV3 VCAM1 VCAN VDAC1 VDR VEGFA VENTX VIPR1 VMO1 VMP1 VPS13A VWA7 WARS1 WBP2NL WDR12 WDR3 WDR4 WDR43 WDR74 WDR86 WNK2 YBX3 YDJC YPEL1 YRDC YWHAG ZC3H12A ZDHHC13 ZDHHC9 ZFHX2 ZFHX4 ZFP92 ZFPM2 ZNF195 ZNF385B ZNF423 ZNF501 ZNF519 ZNF561 ZNF575 ZNF593 ZNF703 ZNF704 ZNF846 ZPR1 ZSCAN1 ZSCAN31

Column: Table_4.xls-DE_proteins-Unnamed_2
Caption: Click here for additional data file
Genes (134): ACIN1 ACTC1 ACTG1 AHCYL2 AIF1 ALDOC APOO APP ATP5PF BPNT1 C11orf96 CALML3 CAMP CD177 CD302 CD55 CD93 CDC5L CMA1 COA3 COX20 COX5B COX7A1 COX7A2L CRELD2 CTSL DCLK1 DCPS DES DLG1 DPY30 DPYSL4 DRG1 EIF1B EIF3D EIF4A3 ELOC ERMP1 EWSR1 EXOC2 EXOC8 FGB FGG FKBP7 GABARAPL2 GJA1 GNG5 GORASP2 GOSR2 GRN HMGB3 HMOX1 HNRNPDL HSPA13 IBA57 IFI30 IFT25 IGFBP1 IGFBP3 ILDR1 KCNMA1 KPNA1 KRT7 KRTCAP2 LGALS9 LOXL2 LRPAP1 MEAK7 MESD MGAT1 MRPL11 MRPL19 MYH10 NDUFB3 NECTIN2 NIBAN1 OMD P4HA1 PABPC4 PAXX PCNA PEX19 PGM5 PLEKHO2 PMPCA PODXL POTEI PRDX6 PTRH2 PUF60 PXN RAB8B RALB RAP2C RNASET2 ROMO1 RPL23 RPL29 S100A10 SARNP SCCPDH SELENOT SEPTIN5 SERPINA3 SERPINE1 SH3GL1 SLC39A14 SLC3A2 SMIM20 SOD2 SP100 SRSF6 SSU72 STAM STC2 STX8 SYNM THBS1 THOP1 THSD4 TIMP1 TKFC TMEM230 TRAPPC3 TSR2 TTR TUBB TUBB2A TUBB4B VIM VWF WASHC5 WDR26 YAP1
